Paper: PMC10904628
Source: Rummagene, which extracts columns of genes from supplementary tables. Genes are given as human symbols even where the study used another organism, and not in the table's order.

Column: DataSheet_1.docx-9-Description
Genes (5): PMVK, SERPINA3, FDPS, MVD, MVK
